Paper: PMC7575703
Gene lists read by software from the paper's tables and supplementary files (Rummagene). Names were converted to human gene symbols, whatever the organism studied; row order is not kept.

Column: 12931_2020_1546_MOESM1_ESM.docx-1-Table_S1_List_of_primers_and_probes_for_RT-PCR_analysis_of_PBMC_mRNA_expression_patterns
Caption: is an ongoing prospective multi-centre observational cohort trial aiming to systematically follow patients after COVID-**1**  Additional file 1: Figure S1. Enrolment of CovILD study participants. Table S1. List of primers and probes for RT-PCR analysis of PBMC mRNA expression patterns
Genes (7): LCN2, HAMP, TNF, SLC40A1, TFRC, IL6, IL10
